Paper: PMC2964510
Gene lists read by software from the paper's tables and supplementary files (Rummagene). Names were converted to human gene symbols, whatever the organism studied; row order is not kept.

Column: gepi0034-0335.nxml--Unnamed_3
Caption: **Table II**  Regions of the genome demonstrating evidence of association with T2D (P<10−5) in a multinomial regression analysis of cases categorized according to obesityGene (∼nearest)TCF7L2FTO∼CAND1∼PTPRRCCDC33CDKAL1TMEM16B
Genes (5): FTO ANO2 TCF7L2 CCDC33 CDKAL1
